Paper: PMC11729683
Gene lists read by software from the paper's tables and supplementary files (Rummagene). Names were converted to human gene symbols, whatever the organism studied; row order is not kept.

Column: mmc1.xlsx-Table_S1_Nanostring_probes-Supplementary_Table_S1_Nanostring_probes_and_sequences
Genes (44): ITGB2, CCNA2, PVR, TP53, BRCA1, HLA-E, APOBEC3B, APOBEC3A, LHX8, ASCL1, RAD51, HLA-B, HLA-C, ATM, RUNX3, ULBP2, RB1, ACTB, TIGIT, CD96, CD28, CASP8, FOXP3, TLR4, TBP, IRF1, TLR7, B2M, MMP8, PIK3CA, PALB2, CCNA1, TLR8, HLA-A, CD274, RPA1, BRCA2, FLT3LG, PTPN14, CCNE1, IDO1, GAPDH, G6PD, RUNX2

Column: mmc1.xlsx-Table_S6_Significance_all_gene-Supplementary_Table_S6_Statistical_significance_of_expression_levels_between_cancer_precancer_and_controls_for_all_surveyed_genes
Genes (37): TLR4, RPA1, HLA-A, ITGB2, ULBP2, FLT3LG, CCNE1, FOXP3, CD28, BRCA2, RUNX2, APOBEC3A, HLA-B, CCNA1, PVR, IDO1, PALB2, TLR7, G6PD, RAD51, CCNA2, TP53, TBP, PTPN14, CXCL14, CASP8, B2M, IRF1, RUNX3, PIK3CA, HLA-E, APOBEC3B, RB1, HLA-C, BRCA1, CD274, ACTB

Column: mmc1.xlsx-Table_S7_Survival_Data-Supplementary_Table_S7_Significance_of_Kaplan-Meier_Survival_Curves_TCGA
Genes (25): RUNX3, RAD51, BRCA2, ACE2, ATM, RUNX2, FOXP3, CXCL14, CCNA1, FLT3LG, IDO1, ULBP2, MELTF, CCNA2, MMP8, APOBEC3B, TLR8, CCNE1, BRCA1, ASCL1, B2M, PALB2, APOBEC3A, TLR4, CD28
